Source: Rummagene, which extracts columns of genes from supplementary tables. Genes are given as human symbols even where the study used another organism, and not in the table's order.

Genes (870): AAAS, AARS1, ABCC8, ACADS, ACADSB, ACD, ACE, ACO2, ACSL4, ACTB, ACTG1, ACTG2, ADAR, ADAT3, ADD3, ADGRG1, ADNP, ADSL, AFF2, AFG2A, AGA, AGGF1, AGPS, AGT, AGTR1, AHSG, AIMP1, AKT3, ALDH18A1, ALDH3A2, ALDH6A1, ALG1, ALG11, ALG12, ALG13, ALG3, ALG9, ALPL, ALS2, ALX4, AMPD2, ANK1, ANKLE2, ANKRD11, AP3B1, AP3B2, AP3D1, AP4B1, AP4E1, AP4M1, AP4S1, ARCN1, ARFGEF2, ARG1, ARHGAP31, ARHGEF2, ARID1A, ARID1B, ARID2, ARNT2, ARSL, ARVCF, ARX, ASNS, ASPM, ASPNAT, ASXL1, ATM, ATP5F1A, ATP6V0A2, ATP6V1A, ATP7A, ATPAF2, ATR, ATRIP, ATRX, AUH, AUTS2, B3GLCT, B9D1, B9D2, BAZ1B, BCAP31, BCL11A, BCOR, BCR, BCS1L, BDNF, BLM, BMP15, BMP2, BMP4, BPTF, BRAT1, BRCA1, BRCA2, BRF1, BRIP1, BRPF1, BTG2, BUB1, BUB1B, BUB3, C2CD3, CARS2, CASK, CAV3, CBL, CC2D2A, CCDC88A, CD96, CDC42, CDC45, CDC6, CDCA7, CDK13, CDK19, CDK5, CDK5RAP2, CDK6, CDKL5, CDON, CDT1, CENPE, CENPF, CEP135, CEP152, CEP290, CEP57, CEP63, CERT1, CFC1, CHAMP1, CHD2, CHD7, CHKB, CHL1, CHMP1A, CHN1, CHRNA7, CHRNG, CHUK, CIT, CKAP2L, CLCN4, CLIP2, CLP1, CLPB, CLPP, CNNM2, CNTN2, CNTN4, COA7, COA8, COG1, COG2, COG4, COG6, COL1A1, COL1A2, COL25A1, COL4A1, COMT, COQ9, COX10, COX14, COX15, COX20, COX6B1, COX7B, COX8A, CPAP, CPLX1, CPT2, CRBN, CREBBP, CRIPT, CRKL, CSNK2A1, CSPP1, CTBP1, CTCF, CTNNB1, CTNND2, CTSD, CUL4B, CWF19L1, CYB5R3, D2HGDH, DCPS, DCTN1, DCX, DDB2, DDX11, DDX3X, DEAF1, DENND5A, DGCR2, DGCR6, DGCR8, DGUOK, DHCR24, DHCR7, DHFR, DHTKD1, DIAPH1, DKC1, DLAT, DLD, DLL3, DNA2, DNAAF4, DNAJC21, DNM1L, DOCK6, DOLK, DONSON, DPAGT1, DPM1, DPM2, DPP6, DPYD, DSG1, DSTYK, DYM, DYNC1H1, DYRK1A, EBF3, EDC3, EEF1A2, EFEMP2, EFNB1, EFTUD2, EHMT1, EIF2AK3, EIF2B1, EIF2B2, EIF2B3, EIF2B4, EIF2B5, EIF2S3, ELAC2, ELN, ELOVL4, EMC1, EMG1, EMX2, ENTPD1, EOMES, EP300, EPCAM, EPG5, EPHX1, ERCC1, ERCC2, ERCC3, ERCC4, ERCC5, ERCC6, ERCC6L2, ERCC8, ESCO2, ESS2, ETHE1, EXOSC3, EXT1, EXTL3, F8, FAM111A, FAM20C, FAN1, FANCA, FANCB, FANCC, FANCD2, FANCE, FANCF, FANCG, FANCI, FANCL, FANCM, FAR1, FARS2, FASTKD2, FAT4, FBLN5, FBXL4, FCN3, FGF12, FGF14, FGF8, FGFR1, FGFR2, FGFR3, FGFRL1, FH, FIG4, FKRP, FKTN, FLII, FLNA, FOXG1, FOXL2, FOXP2, FRAS1, FREM1, FREM2, FRMD4A, FSHR, FTO, FZD4, G6PC3, GABRD, GAD1, GATA1, GATA4, GATA6, GBA1, GDF6, GFM1, GHRHR, GJA1, GJA5, GJA8, GJB3, GJB4, GLI2, GLYCTK, GMPPA, GMPPB, GNAO1, GNAQ, GNAS, GNB1, GNPAT, GORAB, GP1BB, GPT2, GRIN2A, GRIN2B, GRIN2D, GRIP1, GTF2E2, GTF2I, GTF2IRD1, HAAO, HACE1, HBA1, HBA2, HCCS, HCFC1, HDAC4, HDAC8, HES7, HHAT, HIRA, HIVEP2, HMGA2, HMGB3, HMGCL, HNRNPH2, HNRNPU, HPD, HRAS, HSD17B4, HSPD1, HSPG2, HTRA2, HYDIN, IARS1, IBA57, IER3IP1, IFIH1, IFT122, IFT140, IFT74, IGF1, IGF1R, IKBKG, INPP5E, INPP5K, INSR, IQSEC2, ISCA1, ITGA3, ITGB6, ITPA, JAM3, JMJD1C, KANSL1, KAT6A, KAT6B, KATNB1, KCNAB2, KCNJ11, KCNJ2, KCNJ6, KCNT1, KCTD13, KCTD7, KDM5C, KDM6A, KIF11, KIF14, KIF1A, KIF1C, KIF2A, KIF5A, KIF5C, KIFBP, KIT, KMT2A, KMT2B, KMT2C, KMT2D, KNL1, KYNU, L1CAM, LAGE3, LARGE1, LARP7, LARS1, LAS1L, LEMD3, LETM1, LFNG, LIAS, LIG4, LIMK1, LINS1, LMNA, LONP1, LRP5, LTC4S, MAD2L2, MAFB, MAN1B1, MAP4, MAPK1, MAPRE2, MASP1, MBD5, MBTPS2, MCM4, MCOLN1, MCPH1, MECP2, MED13L, MED17, MED25, MEF2C, MEIS2, MESP2, MFF, MFSD2A, MGAT2, MGME1, MICU1, MIPEP, MKS1, MMACHC, MOCS1, MOCS2, MPC1, MPDU1, MPLKIP, MRE11, MRPS22, MRPS34, MSMO1, MT-CO1, MT-CO2, MT-CO3, MTFMT, MTHFR, MTR, MTRR, MVK, MYCN, MYH10, MYH3, MYMK, MYO18B, MYT1L, NAA10, NACC1, NADK2, NALCN, NANS, NARS2, NBN, NDE1, NDN, NDP, NDUFS1, NDUFS4, NEFH, NEK9, NELFA, NEXMIF, NF1, NGLY1, NHEJ1, NHP2, NIN, NIPBL, NOP10, NR5A1, NSD1, NSD2, NSDHL, NSMCE2, NSUN2, NT5C2, NTNG1, NUP107, NUS1, OCLN, OFD1, OGT, ORC1, ORC4, ORC6, OSGEP, OSTM1, OTUD6B, OTX2, PAFAH1B1, PAH, PAK3, PALB2, PARN, PAX3, PAX6, PBX1, PCLO, PCNA, PCNT, PDE4D, PDGFB, PDGFRB, PDHA1, PDHX, PET100, PEX1, PEX10, PEX11B, PEX12, PEX13, PEX14, PEX16, PEX19, PEX2, PEX26, PEX3, PEX5, PEX6, PEX7, PGAP2, PGAP3, PHC1, PHF6, PHF8, PHGDH, PIEZO2, PIGA, PIGO, PIGV, PIGY, PLAA, PLEKHG2, PLK4, PLP1, PLPBP, PMM2, PMP22, PNKP, PNPO, POC1A, POGZ, POLG, POLH, POLR1A, POMGNT1, POMK, POMT1, POMT2, POR, PORCN, PPP1R15B, PPP2R1A, PPT1, PQBP1, PRDM16, PRKD1, PRKDC, PRMT7, PRPH, PRSS12, PRUNE1, PSAT1, PSMC3IP, PSMD12, PSPH, PTCH1, PTDSS1, PTF1A, PTPN11, PTRH2, PTS, PUF60, PURA, PUS1, PUS3, PYCR1, PYCR2, QDPR, RAB18, RAB3GAP1, RAB3GAP2, RAC1, RAD21, RAD50, RAD51, RAD51C, RAG1, RAG2, RAI1, RAP1A, RAP1B, RARS1, RARS2, RB1, RBBP8, RBM28, RBPJ, RELN, REN, RERE, RET, RFC2, RFT1, RIPK4, RIPPLY2, RLIM, RMND1, RNASEH2A, RNASEH2B, RNASEH2C, RNASET2, RNF113A, RNF168, ROGDI, RPGRIP1, RPGRIP1L, RPL10, RPS19, RPS23, RPS6KA3, RREB1, RSPRY1, RTEL1, RTTN, SALL1, SAMD9L, SAMHD1, SASS6, SATB2, SBF1, SC5D, SCARF2, SCLT1, SCN1A, SCN2A, SCN4A, SCN8A, SCN9A, SCO1, SCRIB, SDHA, SDHAF1, SDHD, SEC24C, SEMA3E, SEMA5A, SEPSECS, SERAC1, SETD5, SF3B4, SGPL1, SHANK3, SHH, SHROOM4, SIL1, SIM1, SIN3A, SIX3, SIX6, SKI, SLC12A5, SLC12A6, SLC13A5, SLC16A1, SLC16A2, SLC18A2, SLC19A2, SLC1A2, SLC1A3, SLC1A4, SLC20A2, SLC25A1, SLC25A19, SLC25A20, SLC25A22, SLC2A1, SLC30A10, SLC35A2, SLC35A3, SLC35C1, SLC39A14, SLC6A8, SLC6A9, SLC9A1, SLC9A6, SLX4, SMAD4, SMARCA2, SMARCA4, SMARCB1, SMARCE1, SMC1A, SMC3, SMG9, SMO, SNAI2, SNAP29, SNRPB, SNRPN, SNX3, SOD1, SON, SOX11, SOX2, SOX3, SP110, SPOCK1, SPR, SPTAN1, SPTLC1, SRCAP, SSR4, ST3GAL5, STAG1, STAMBP, STIL, STT3A, STT3B, SUCLA2, SUMF1, SYNGAP1, TACO1, TAF1, TAF13, TAF2, TAF6, TANGO2, TAPT1, TAT, TBC1D20, TBC1D24, TBC1D32, TBCD, TBCE, TBL1XR1, TBL2, TBX1, TBX2, TBX4, TBX6, TCF4, TCOF1, TCTN2, TECPR2, TELO2, TERT, TFAP2A, TFAP2C, TGIF1, THOC2, THOC6, TINF2, TMCO1, TMEM165, TMEM216, TMEM231, TMEM260, TMEM67, TMEM70, TMTC3, TOE1, TP53RK, TPK1, TPRKB, TRAIP, TRAPPC11, TRAPPC12, TRAPPC9, TREX1, TRIO, TRIP13, TRMT10A, TRPS1, TSEN15, TSEN2, TSEN34, TSEN54, TTI2, TUBA1A, TUBA8, TUBB, TUBB2B, TUBB3, TUBB4A, TUBG1, TUBGCP4, TUBGCP6, TUFM, TWIST1, TXN2, UBA5, UBE2T, UBE3A, UBE3B, UBR1, UFD1, UNC80, UPB1, USP18, VARS2, VIPAS39, VLDLR, VPS11, VPS13B, VPS33B, VPS53, VRK1, WDFY3, WDPCP, WDR62, WDR73, WT1, WWOX, XPA, XPC, XPR1, XRCC2, XRCC4, YARS2, YME1L1, ZBTB16, ZBTB18, ZC4H2, ZEB2, ZFP57, ZIC1, ZIC2, ZNF148, ZNF335, ZNF592, ZNHIT3
Column: Table_1.xlsx-Supplementary_Table_1-Supplementary_Table_1_List_of_genes_included_in_silico_gene_panel_for_microcephaly
Caption: (HPO)-terms for Microcephaly (HP:0000252) or Online Mendelian Inheritance in Man (OMIM) microcephaly phenotype genes (**Supplementary Table 1**)  List of genes included in silico gene panel for microcephaly  Click here for additional data file

Genes (193): AAAS, ACADSB, ACE, ACTG1, ADAR, ADAT3, ADD3, ADNP, AGT, ALPL, ALS2, AMPD2, ANK1, AP3B2, ARCN1, ARFGEF2, ARHGEF2, ARID1B, ARID2, ARVCF, ASPNAT, ASXL1, ATM, ATPAF2, ATR, ATRX, BCAP31, BLM, BPTF, BUB1B, CARS2, CBL, CC2D2A, CCDC88A, CDC45, CDC6, CDK19, CDON, CENPF, CEP290, CHD7, CLCN4, COL4A1, CPT2, CSPP1, CTBP1, DDX11, DHCR7, DIAPH1, DNA2, DOCK6, EIF2B1, ELAC2, EMC1, EP300, EPG5, ERCC4, EXT1, F8, FAM111A, FANCA, FANCE, FANCI, FAT4, FCN3, FGF8, FGFRL1, FH, FLNA, FRAS1, FREM1, FREM2, FRMD4A, GATA4, GLI2, GNAO1, GNB1, GRIN2A, GRIP1, HDAC4, HSPG2, IBA57, IFT122, IFT140, IFT74, IGF1, IQSEC2, ITGB6, KIF1C, KIF2A, KMT2A, KMT2C, KMT2D, LARS1, LINS1, LRP5, MASP1, MBD5, MCM4, MCPH1, MED17, MFF, MFSD2A, MIPEP, MKS1, MTFMT, NACC1, NF1, NSD1, NT5C2, NUS1, OTX2, PCLO, PCNT, PDGFRB, PEX1, PEX16, PEX5, PLEKHG2, PLK4, POC1A, POLG, PRDM16, PRKDC, PSAT1, PTDSS1, PYCR1, PYCR2, RAB3GAP2, RAD51C, RAG1, RBBP8, RBM28, RET, RPGRIP1, RPGRIP1L, RREB1, RTEL1, RTTN, SALL1, SAMD9L, SBF1, SCARF2, SCN1A, SCN4A, SCN9A, SCRIB, SDHD, SEC24C, SETD5, SIM1, SLC12A5, SLC13A5, SLC1A4, SLX4, SMARCA2, SMARCA4, SMC1A, SMO, SPOCK1, SPTAN1, SPTLC1, SRCAP, STT3A, TAF2, TAT, TBC1D32, TBCE, TBL2, TBX2, TCF4, TCOF1, TCTN2, TECPR2, TELO2, TERT, TFAP2C, TMEM216, TMEM67, TP53RK, TRPS1, TSEN54, TTI2, TUBA8, TUBGCP6, UBR1, UNC80, VLDLR, VPS13B, VPS33B, VPS53, WDFY3, YME1L1
Column: Table_3.xlsx-Supplementary_Table_3-Unnamed_1
Caption: LPVs were de novo variants. Identified variants except BV and LBV are described in **Supplementary Table 3**  List of pathogenic variant, likely pathogenic variant, and variant of uncertain significance with in-silico analysis for microcephaly phenotype genes  Click here for additional data file

Paper: PMC7876370
